Paper: PMC5679677
Source: Rummagene, which extracts columns of genes from supplementary tables. Genes are given as human symbols even where the study used another organism, and not in the table's order.

Column: ott-10-5243.nxml--Gene_symbol
Caption: The intersection of the three cohorts’ prognostic gene markers included the following 11 genes (**Table 1**)  Prognostic value of the 11 genes in AML patients of the three cohortsHR (95% CI)aACSF2CXCR6FAM124BFRYLGYPAHBG1MAGOHMDH2SLC2A5SUCLG1TMC5
Genes (11): ACSF2 CXCR6 FAM124B FRYL GYPA HBG1 MAGOH MDH2 SLC2A5 SUCLG1 TMC5
